Paper: PMC8058115
Source: Rummagene, which extracts columns of genes from supplementary tables. Genes are given as human symbols even where the study used another organism, and not in the table's order.

Column: nihms-1635475.nxml--Unnamed_3
Genes (12): IL18, IL10, VEGFA, EGF, IL5, IL17A, CCL2, IL4, CCL5, CXCL10, IL6, IL2
